Paper: PMC11526025
Source: Rummagene, which extracts columns of genes from supplementary tables. Genes are given as human symbols even where the study used another organism, and not in the table's order.

Column: 42003_2024_7046_MOESM4_ESM.xlsx-Supplementary_Data_9-Unnamed_2
Genes (13): APOH ATP6V0D2 CARF CXorf38 FKBP11 HSP90AB1 LHX8 OSTN PAX8 RRP7A SLITRK6 TM9SF4 ZNF646
